Gene lists read by software from the paper's tables and supplementary files (Rummagene). Names were converted to human gene symbols, whatever the organism studied; row order is not kept.

Genes (14): RUNX3, USP5, NLGN2, BCAT1, CYFIP2, MARCHF11, KCNN4, XYLT1, NLRC5, SNX22, NID1, ITIH4, LYRM4, LPCAT1
Column: kepi-11-10-1221569.nxml--Gene
Caption: < 0.05. Significant CpGs, relationship with gene region, and effect sizes are presented in **Table 1**  Epigenome-wide association analysis identified 20 CpG sites for HIV infection in the Veteran Aging Cohort StudyLPCAT1NLRC5Near CD4ITIH4CYFIP2MARCH11USP5BCAT1RUNX3NID1XYLT1LYRM4NLGN2SNX22KCNN4

Paper: PMC5094631
